Gene lists read by software from the paper's tables and supplementary files (Rummagene). Names were converted to human gene symbols, whatever the organism studied; row order is not kept.

Genes (14): APP, CDA, DCK, DCTD, FCGR1A, FKBP5, GIT1, NF1, NT5C2, NT5C3A, RAD51AP1, RRM1, RRM2, SLC25A37
Column: v1.xml-Table_1-Genesymbol

Paper: PMC2828057
